Gene lists read by software from the paper's tables and supplementary files (Rummagene). Names were converted to human gene symbols, whatever the organism studied; row order is not kept.

Genes (5): NKX2-1, TOP2A, TOP2B, TBR1, PAX6
Column: JOA-228-452.nxml--Primary_antibody
Caption: 10 min. For immunoperoxidase staining, sections were then incubated with a primary antibody (Tables **2**)  Primary and secondary antibodies used in this studyKI67NKX2.1PAX6TBR1TOP2ATOP2B

Paper: PMC4832326
